Gene lists read by software from the paper's tables and supplementary files (Rummagene). Names were converted to human gene symbols, whatever the organism studied; row order is not kept.

Genes (734): A1CF A2ML1 AARS2 ABCA1 ABCC6 ABCC8 ABCC9 ABCG5 ABCG8 ABL1 ACAD8 ACAD9 ACADVL ACE ACTA1 ACTA2 ACTB ACTC1 ACTG1 ACTN2 ACVR1 ACVR2B ACVRL1 ADAMTS10 ADAMTS17 ADAMTS19 ADAMTS2 ADAMTSL2 ADAMTSL4 ADCY5 ADNP AEBP1 AFF4 AGK AGL AGPAT2 AKAP9 ALDH18A1 ALDH1A2 ALG10 ALG6 ALMS1 ALPK3 AMMECR1 ANGPTL3 ANK2 ANKRD1 ANKS6 ANO5 APOA1 APOA2 APOA4 APOA5 APOB APOC2 APOC3 APOE APP AQP1 ARHGAP31 ARID1A ARID1B ARSB ASCL1 ATAD3A ATM ATP13A3 ATP1A2 ATP5F1D ATP5F1E ATP6V0A2 ATP6V1A ATP6V1E1 ATP7A ATPAF2 B3GALT6 B3GAT3 B3GLCT B4GALT7 BAG3 BAG5 BCOR BCS1L BDNF BGN BMP2 BMPR1B BMPR2 BOLA3 BRAF BRCC3 BTK C12orf57 C1R C1S C2CD3 CACNA1A CACNA1C CACNA1D CACNA2D1 CACNB2 CALM1 CALM2 CALM3 CALR3 CAPN15 CAPN3 CASQ2 CASZ1 CAV1 CAV3 CAVIN4 CBL CBLN2 CBS CCDC39 CCDC40 CCNK CDC42 CDH2 CDK13 CDK9 CDKN1C CEL CELSR2 CETP CFAP298 CFAP300 CFAP53 CFC1 CHD4 CHD7 CHKB CHRM2 CHST14 CHST3 CISD2 CITED2 CLCA2 CLDN16 CLDN19 CNNM2 COA5 COA6 COA7 COA8 COL11A1 COL11A2 COL12A1 COL1A1 COL1A2 COL2A1 COL3A1 COL4A1 COL4A2 COL4A5 COL5A1 COL5A2 COL9A1 COL9A2 COL9A3 COLGALT1 COX10 COX14 COX15 COX20 COX6A1 COX6B1 COX7B COXFA4 CPS1 CPT2 CREB3L3 CREBBP CRELD1 CRKL CRPPA CRYAB CSRP3 CST3 CTC1 CTF1 CTNNA3 CTNND1 CYC1 CYP27A1 DBH DES DHCR7 DISP1 DLG1 DLG4 DLL4 DMD DMPK DNAAF1 DNAAF11 DNAAF19 DNAAF2 DNAAF3 DNAAF4 DNAAF5 DNAAF6 DNAH11 DNAH5 DNAH9 DNAI1 DNAI2 DNAJC19 DNAL1 DOCK6 DOLK DPM3 DPP6 DRC4 DSC2 DSE DSG2 DSP DTNA DYSF EDN3 EEF1A2 EFEMP2 EFTUD2 EGF EHMT1 EIF2AK4 ELAC2 ELN EMD EMILIN1 ENG ENPP1 EOGT EP300 EPG5 EPHB4 EPHX2 ERBB3 ESR1 ETFA ETFB ETFDH EVC EVC2 EYA4 F13A1 F7 FAH FASTKD2 FBLN5 FBN1 FBN2 FBXL4 FBXO32 FGD1 FHL1 FHL2 FHOD3 FKBP14 FKRP FKTN FLCN FLII FLNA FLNC FLT4 FNIP1 FOXC1 FOXD4 FOXE3 FOXF1 FOXF2 FOXH1 FOXJ1 FOXL1 FOXP1 FOXRED1 FXN FXYD2 G6PC3 GAA GALNS GATA4 GATA5 GATA6 GATAD1 GATC GBE1 GCK GCKR GCLC GCLM GDF1 GDF2 GDNF GFM1 GHR GJA1 GLA GLB1 GLRA1 GMPPB GNB5 GNPTAB GNS GORAB GPC3 GPD1 GPD1L GPIHBP1 GPR146 GSK3B GTPBP3 GUSB HADHA HADHB HAMP HAND1 HAND2 HCCS HCN4 HDAC8 HFE HGSNAT HJV HNF1A HNF1B HNF4A HNRNPK HOXA1 HRAS HSPB6 HSPB8 HTRA1 HYAL2 IDH2 IDUA ILK INS INSR INVS IPO8 IRX4 ISL1 ITGB1BP2 ITGB3 ITM2B JAG1 JPH2 JUP KAT6B KCNA1 KCNA5 KCND2 KCND3 KCNE1 KCNE2 KCNE3 KCNE5 KCNH2 KCNJ11 KCNJ2 KCNJ5 KCNJ8 KCNK17 KCNK3 KCNN1 KCNQ1 KDM6A KLF10 KLF2 KLHL24 KMT2D KRAS KYNU LAMA2 LAMA4 LAMP2 LARGE1 LCAT LDB3 LDLR LDLRAP1 LEFTY2 LEMD2 LIPA LIPC LMF1 LMNA LMOD2 LOX LPL LRP5 LRPPRC LRRC10 LRRC56 LTBP1 LTBP2 LTBP4 LYRM7 LZTR1 MAOA MAP2K1 MAP2K2 MAP3K8 MAPK1 MAT2A MCM10 MED12 MED13L MEGF8 MEIS2 MFAP5 MGME1 MGP MIB1 MID1 MIPEP MLYCD MMACHC MMP21 MMP3 MMUT MPO MRAS MRPL3 MRPL44 MRPS22 MTCP1 MTO1 MTTP MYBPC3 MYBPHL MYCN MYH11 MYH6 MYH7 MYL2 MYL3 MYL4 MYLIP MYLK MYLK2 MYLK3 MYO18B MYO6 MYOM1 MYOM2 MYOT MYOZ2 MYPN MYRF NAA15 NADSYN1 NAGLU NDUFA1 NDUFA10 NDUFA11 NDUFA2 NDUFA6 NDUFA9 NDUFAF1 NDUFAF2 NDUFAF3 NDUFAF4 NDUFAF5 NDUFAF6 NDUFAF8 NDUFB11 NDUFB3 NDUFB8 NDUFS1 NDUFS2 NDUFS3 NDUFS4 NDUFS6 NDUFS7 NDUFS8 NDUFV1 NDUFV2 NEBL NEK8 NEUROD1 NEXN NF1 NF2 NFATC1 NFU1 NIPBL NKX2-5 NKX2-6 NME8 NODAL NONO NOS1AP NOTCH1 NOTCH2 NOTCH3 NPPA NR2F2 NRAP NRAS NSD1 NSUN2 NUBPL NUP155 NYNRIN ODAD1 ODAD2 ODAD3 PARS2 PAX6 PCCA PCCB PCSK9 PDLIM3 PDX1 PET100 PGM1 PHOX2B PIK3R2 PITRM1 PITX2 PKD1 PKD1L1 PKD2 PKP2 PLD1 PLEC PLEKHM2 PLIN1 PLN PLOD1 PLOD3 PLXND1 PNPLA2 POLD1 POLG POMT1 POU1F1 PPA2 PPARG PPCS PPP1CB PPP1R13L PRDM16 PRDM5 PRDM6 PRKACA PRKACB PRKAG2 PRKAR1A PRKD1 PRKG1 PSEN1 PSEN2 PTPN11 PUF60 PYCR1 QRSL1 RAB23 RAB3GAP2 RAF1 RANGRF RARB RASA1 RASA2 RBCK1 RBM10 RBM20 RECQL4 RERE RET RHBDF1 RIT1 RMND1 ROBO1 ROBO4 ROR2 RPL3L RPSA RRAS RRAS2 RREB1 RYR1 RYR2 SALL1 SALL4 SAR1B SARS2 SASH1 SCARB1 SCARB2 SCN10A SCN1A SCN1B SCN2B SCN3B SCN4B SCN5A SCNN1B SCNN1G SCO1 SCO2 SDHA SDHAF1 SDHD SELENON SEMA3A SEMA3D SGCA SGCB SGCD SGCG SGSH SH3PXD2B SHMT2 SHOC2 SHROOM3 SKI SLC12A3 SLC22A1 SLC22A5 SLC25A20 SLC25A3 SLC25A4 SLC2A10 SLC39A13 SLC40A1 SLC4A3 SLC6A4 SMAD1 SMAD2 SMAD3 SMAD4 SMAD6 SMAD9 SMARCB1 SMC1A SMC3 SMCHD1 SNTA1 SOS1 SOS2 SOX17 SOX2 SPAG1 SPEG SPEN SPRED1 SPRED2 SREBF2 ST3GAL4 STAG2 STAMBP STAP1 STRA6 SURF1 SYNE1 SYNE2 SYNGAP1 TAB2 TACO1 TAFAZZIN TANGO2 TBX1 TBX20 TBX3 TBX4 TBX5 TCAP TECRL TERT TFAP2B TFR2 TGDS TGFB2 TGFB3 TGFBR1 TGFBR2 THSD4 TLL1 TMEM126B TMEM43 TMEM70 TMEM94 TMPO TNNC1 TNNI3 TNNI3K TNNT2 TNXB TOR1AIP1 TPM1 TRAF7 TRDN TREX1 TRIM32 TRIM63 TRPM4 TRPM6 TSFM TSPYL1 TTC12 TTC19 TTN TTR TWIST1 TXNRD2 UBR1 UPF3B UQCC2 UQCRB VARS2 VCAN VCL VCP VPS13A WBP11 WDPCP XK XPNPEP3 ZBTB17 ZDHHC9 ZEB2 ZFPM2 ZHX3 ZIC3 ZMYM2 ZMYND10 ZNF469 ZNF699
Column: Table1.XLSX-Supplemental_Table_S1-Supplemental_Table_S1_Genes_associated_with_inherited_cardiovascular_disease

Genes (735): A1CF A2ML1 AARS2 ABCA1 ABCC6 ABCC8 ABCC9 ABCG5 ABCG8 ABL1 ACAD8 ACAD9 ACADVL ACE ACTA1 ACTA2 ACTB ACTC1 ACTG1 ACTN2 ACVR1 ACVR2B ACVRL1 ADAMTS10 ADAMTS17 ADAMTS19 ADAMTS2 ADAMTSL2 ADAMTSL4 ADCY5 ADNP AEBP1 AFF4 AGK AGL AGPAT2 AKAP9 ALDH18A1 ALDH1A2 ALG10 ALG6 ALMS1 ALPK3 AMMECR1 ANGPTL3 ANK2 ANKRD1 ANKS6 ANO5 APOA1 APOA2 APOA4 APOA5 APOB APOC2 APOC3 APOE APP AQP1 ARHGAP31 ARID1A ARID1B ARSB ASCL1 ATAD3A ATM ATP13A3 ATP1A2 ATP5F1D ATP5F1E ATP5MC1 ATP6V0A2 ATP6V1A ATP6V1E1 ATP7A ATPAF2 B3GALT6 B3GAT3 B3GLCT B4GALT7 BAG3 BAG5 BCOR BCS1L BDNF BGN BMP2 BMPR1B BMPR2 BOLA3 BRAF BRCC3 BTK C12orf57 C1R C1S C2CD3 CACNA1A CACNA1C CACNA1D CACNA2D1 CACNB2 CALM1 CALM2 CALM3 CALR3 CAPN15 CAPN3 CASQ2 CASZ1 CAV1 CAV3 CAVIN4 CBL CBLN2 CBS CCDC39 CCDC40 CCNK CDC42 CDH2 CDK13 CDK9 CDKN1C CEL CELSR2 CETP CFAP298 CFAP300 CFAP53 CFC1 CHD4 CHD7 CHKB CHRM2 CHST14 CHST3 CISD2 CITED2 CLCA2 CLDN16 CLDN19 CNNM2 COA5 COA6 COA7 COA8 COL11A1 COL11A2 COL12A1 COL1A1 COL1A2 COL2A1 COL3A1 COL4A1 COL4A2 COL4A5 COL5A1 COL5A2 COL9A1 COL9A2 COL9A3 COLGALT1 COX10 COX14 COX15 COX20 COX6A1 COX6B1 COX7B COXFA4 CPS1 CPT2 CREB3L3 CREBBP CRELD1 CRKL CRPPA CRYAB CSRP3 CST3 CTC1 CTF1 CTNNA3 CTNND1 CYC1 CYP27A1 DBH DES DHCR7 DISP1 DLG1 DLG4 DLL4 DMD DMPK DNAAF1 DNAAF11 DNAAF19 DNAAF2 DNAAF3 DNAAF4 DNAAF5 DNAAF6 DNAH11 DNAH5 DNAH9 DNAI1 DNAI2 DNAJC19 DNAL1 DOCK6 DOLK DPM3 DPP6 DRC4 DSC2 DSE DSG2 DSP DTNA DYSF EDN3 EEF1A2 EFEMP2 EFTUD2 EGF EHMT1 EIF2AK4 ELAC2 ELN EMD EMILIN1 ENG ENPP1 EOGT EP300 EPG5 EPHB4 EPHX2 ERBB3 ESR1 ETFA ETFB ETFDH EVC EVC2 EYA4 F13A1 F7 FAH FASTKD2 FBLN5 FBN1 FBN2 FBXL4 FBXO32 FGD1 FHL1 FHL2 FHOD3 FKBP14 FKRP FKTN FLCN FLII FLNA FLNC FLT4 FNIP1 FOXC1 FOXD4 FOXE3 FOXF1 FOXF2 FOXH1 FOXJ1 FOXL1 FOXP1 FOXRED1 FXN FXYD2 G6PC3 GAA GALNS GATA4 GATA5 GATA6 GATAD1 GATC GBE1 GCK GCKR GCLC GCLM GDF1 GDF2 GDNF GFM1 GHR GJA1 GLA GLB1 GLRA1 GMPPB GNB5 GNPTAB GNS GORAB GPC3 GPD1 GPD1L GPIHBP1 GPR146 GSK3B GTPBP3 GUSB HADHA HADHB HAMP HAND1 HAND2 HCCS HCN4 HDAC8 HFE HGSNAT HJV HNF1A HNF1B HNF4A HNRNPK HOXA1 HRAS HSPB6 HSPB8 HTRA1 HYAL2 IDH2 IDUA ILK INS INSR INVS IPO8 IRX4 ISL1 ITGB1BP2 ITGB3 ITM2B JAG1 JPH2 JUP KAT6B KCNA1 KCNA5 KCND2 KCND3 KCNE1 KCNE2 KCNE3 KCNE5 KCNH2 KCNJ11 KCNJ2 KCNJ5 KCNJ8 KCNK17 KCNK3 KCNN1 KCNQ1 KDM6A KLF10 KLF2 KLHL24 KMT2D KRAS KYNU LAMA2 LAMA4 LAMP2 LARGE1 LCAT LDB3 LDLR LDLRAP1 LEFTY2 LEMD2 LIPA LIPC LMF1 LMNA LMOD2 LOX LPL LRP5 LRPPRC LRRC10 LRRC56 LTBP1 LTBP2 LTBP4 LYRM7 LZTR1 MAOA MAP2K1 MAP2K2 MAP3K8 MAPK1 MAT2A MCM10 MED12 MED13L MEGF8 MEIS2 MFAP5 MGME1 MGP MIB1 MID1 MIPEP MLYCD MMACHC MMP21 MMP3 MMUT MPO MRAS MRPL3 MRPL44 MRPS22 MTCP1 MTO1 MTTP MYBPC3 MYBPHL MYCN MYH11 MYH6 MYH7 MYL2 MYL3 MYL4 MYLIP MYLK MYLK2 MYLK3 MYO18B MYO6 MYOM1 MYOM2 MYOT MYOZ2 MYPN MYRF NAA15 NADSYN1 NAGLU NDUFA1 NDUFA10 NDUFA11 NDUFA2 NDUFA6 NDUFA9 NDUFAF1 NDUFAF2 NDUFAF3 NDUFAF4 NDUFAF5 NDUFAF6 NDUFAF8 NDUFB11 NDUFB3 NDUFB8 NDUFS1 NDUFS2 NDUFS3 NDUFS4 NDUFS6 NDUFS7 NDUFS8 NDUFV1 NDUFV2 NEBL NEK8 NEUROD1 NEXN NF1 NF2 NFATC1 NFU1 NIPBL NKX2-5 NKX2-6 NME8 NODAL NONO NOS1AP NOTCH1 NOTCH2 NOTCH3 NPPA NR2F2 NRAP NRAS NSD1 NSUN2 NUBPL NUP155 NYNRIN ODAD1 ODAD2 ODAD3 PARS2 PAX6 PCCA PCCB PCSK9 PDLIM3 PDX1 PET100 PGM1 PHOX2B PIK3R2 PITRM1 PITX2 PKD1 PKD1L1 PKD2 PKP2 PLD1 PLEC PLEKHM2 PLIN1 PLN PLOD1 PLOD3 PLXND1 PNPLA2 POLD1 POLG POMT1 POU1F1 PPA2 PPARG PPCS PPP1CB PPP1R13L PRDM16 PRDM5 PRDM6 PRKACA PRKACB PRKAG2 PRKAR1A PRKD1 PRKG1 PSEN1 PSEN2 PTPN11 PUF60 PYCR1 QRSL1 RAB23 RAB3GAP2 RAF1 RANGRF RARB RASA1 RASA2 RBCK1 RBM10 RBM20 RECQL4 RERE RET RHBDF1 RIT1 RMND1 ROBO1 ROBO4 ROR2 RPL3L RPSA RRAS RRAS2 RREB1 RYR1 RYR2 SALL1 SALL4 SAR1B SARS2 SASH1 SCARB1 SCARB2 SCN10A SCN1A SCN1B SCN2B SCN3B SCN4B SCN5A SCNN1B SCNN1G SCO1 SCO2 SDHA SDHAF1 SDHD SELENON SEMA3A SEMA3D SGCA SGCB SGCD SGCG SGSH SH3PXD2B SHMT2 SHOC2 SHROOM3 SKI SLC12A3 SLC22A1 SLC22A5 SLC25A20 SLC25A3 SLC25A4 SLC2A10 SLC39A13 SLC40A1 SLC4A3 SLC6A4 SMAD1 SMAD2 SMAD3 SMAD4 SMAD6 SMAD9 SMARCB1 SMC1A SMC3 SMCHD1 SNTA1 SOS1 SOS2 SOX17 SOX2 SPAG1 SPEG SPEN SPRED1 SPRED2 SREBF2 ST3GAL4 STAG2 STAMBP STAP1 STRA6 SURF1 SYNE1 SYNE2 SYNGAP1 TAB2 TACO1 TAFAZZIN TANGO2 TBX1 TBX20 TBX3 TBX4 TBX5 TCAP TECRL TERT TFAP2B TFR2 TGDS TGFB2 TGFB3 TGFBR1 TGFBR2 THSD4 TLL1 TMEM126B TMEM43 TMEM70 TMEM94 TMPO TNNC1 TNNI3 TNNI3K TNNT2 TNXB TOR1AIP1 TPM1 TRAF7 TRDN TREX1 TRIM32 TRIM63 TRPM4 TRPM6 TSFM TSPYL1 TTC12 TTC19 TTN TTR TWIST1 TXNRD2 UBR1 UPF3B UQCC2 UQCRB VARS2 VCAN VCL VCP VPS13A WBP11 WDPCP XK XPNPEP3 ZBTB17 ZDHHC9 ZEB2 ZFPM2 ZHX3 ZIC3 ZMYM2 ZMYND10 ZNF469 ZNF699
Column: Table1.XLSX-Supplemental_Table_S1-Unnamed_1

Genes (733): A1CF A2ML1 AARS2 ABCA1 ABCC6 ABCC8 ABCC9 ABCG5 ABCG8 ABL1 ACAD8 ACAD9 ACADVL ACE ACTA1 ACTA2 ACTB ACTC1 ACTG1 ACTN2 ACVR1 ACVR2B ACVRL1 ADAMTS10 ADAMTS17 ADAMTS19 ADAMTS2 ADAMTSL2 ADAMTSL4 ADCY5 ADNP AEBP1 AFF4 AGK AGL AGPAT2 AKAP9 ALDH18A1 ALDH1A2 ALG10 ALG6 ALMS1 ALPK3 AMMECR1 ANGPTL3 ANK2 ANKRD1 ANKS6 ANO5 APOA1 APOA2 APOA4 APOA5 APOB APOC2 APOC3 APOE APP AQP1 ARHGAP31 ARID1A ARID1B ARSB ASCL1 ATAD3A ATM ATP13A3 ATP1A2 ATP5F1D ATP5F1E ATP6V0A2 ATP6V1A ATP6V1E1 ATP7A ATPAF2 B3GALT6 B3GAT3 B3GLCT B4GALT7 BAG3 BAG5 BCOR BCS1L BDNF BGN BMP2 BMPR1B BMPR2 BOLA3 BRAF BRCC3 BTK C1R C1S C2CD3 CACNA1A CACNA1C CACNA1D CACNA2D1 CACNB2 CALM1 CALM2 CALM3 CALR3 CAPN15 CAPN3 CASQ2 CASZ1 CAV1 CAV3 CAVIN4 CBL CBLN2 CBS CCDC39 CCDC40 CCNK CDC42 CDH2 CDK13 CDK9 CDKN1C CEL CELSR2 CETP CFAP298 CFAP300 CFAP53 CFC1 CHD4 CHD7 CHKB CHRM2 CHST14 CHST3 CISD2 CITED2 CLCA2 CLDN16 CLDN19 CNNM2 COA5 COA6 COA7 COA8 COL11A1 COL11A2 COL12A1 COL1A1 COL1A2 COL2A1 COL3A1 COL4A1 COL4A2 COL4A5 COL5A1 COL5A2 COL9A1 COL9A2 COL9A3 COLGALT1 COX10 COX14 COX15 COX20 COX6A1 COX6B1 COX7B COXFA4 CPS1 CPT2 CREB3L3 CREBBP CRELD1 CRKL CRPPA CRYAB CSRP3 CST3 CTC1 CTF1 CTNNA3 CTNND1 CYC1 CYP27A1 DBH DES DHCR7 DISP1 DLG1 DLG4 DLL4 DMD DMPK DNAAF1 DNAAF11 DNAAF19 DNAAF2 DNAAF3 DNAAF4 DNAAF5 DNAAF6 DNAH11 DNAH5 DNAH9 DNAI1 DNAI2 DNAJC19 DNAL1 DOCK6 DOLK DPM3 DPP6 DRC4 DSC2 DSE DSG2 DSP DTNA DYSF EDN3 EEF1A2 EFEMP2 EFTUD2 EGF EHMT1 EIF2AK4 ELAC2 ELN EMD EMILIN1 ENG ENPP1 EOGT EP300 EPG5 EPHB4 EPHX2 ERBB3 ESR1 ETFA ETFB ETFDH EVC EVC2 EYA4 F13A1 F7 FAH FASTKD2 FBLN5 FBN1 FBN2 FBXL4 FBXO32 FGD1 FHL1 FHL2 FHOD3 FKBP14 FKRP FKTN FLCN FLII FLNA FLNC FLT4 FNIP1 FOXC1 FOXD4 FOXE3 FOXF1 FOXF2 FOXH1 FOXJ1 FOXL1 FOXP1 FOXRED1 FXN FXYD2 G6PC3 GAA GALNS GATA4 GATA5 GATA6 GATAD1 GATC GBE1 GCK GCKR GCLC GCLM GDF1 GDF2 GDNF GFM1 GHR GJA1 GLA GLB1 GLRA1 GMPPB GNB5 GNPTAB GNS GORAB GPC3 GPD1 GPD1L GPIHBP1 GPR146 GSK3B GTPBP3 GUSB HADHA HADHB HAMP HAND1 HAND2 HCCS HCN4 HDAC8 HFE HGSNAT HJV HNF1A HNF1B HNF4A HNRNPK HOXA1 HRAS HSPB6 HSPB8 HTRA1 HYAL2 IDH2 IDUA ILK INS INSR INVS IPO8 IRX4 ISL1 ITGB1BP2 ITGB3 ITM2B JAG1 JPH2 JUP KAT6B KCNA1 KCNA5 KCND2 KCND3 KCNE1 KCNE2 KCNE3 KCNE5 KCNH2 KCNJ11 KCNJ2 KCNJ5 KCNJ8 KCNK17 KCNK3 KCNN1 KCNQ1 KDM6A KLF10 KLF2 KLHL24 KMT2D KRAS KYNU LAMA2 LAMA4 LAMP2 LARGE1 LCAT LDB3 LDLR LDLRAP1 LEFTY2 LEMD2 LIPA LIPC LMF1 LMNA LMOD2 LOX LPL LRP5 LRPPRC LRRC10 LRRC56 LTBP1 LTBP2 LTBP4 LYRM7 LZTR1 MAOA MAP2K1 MAP2K2 MAP3K8 MAPK1 MAT2A MCM10 MED12 MED13L MEGF8 MEIS2 MFAP5 MGME1 MGP MIB1 MID1 MIPEP MLYCD MMACHC MMP21 MMP3 MMUT MPO MRAS MRPL3 MRPL44 MRPS22 MTCP1 MTO1 MTTP MYBPC3 MYBPHL MYCN MYH11 MYH6 MYH7 MYL2 MYL3 MYL4 MYLIP MYLK MYLK2 MYLK3 MYO18B MYO6 MYOM1 MYOM2 MYOT MYOZ2 MYPN MYRF NAA15 NADSYN1 NAGLU NDUFA1 NDUFA10 NDUFA11 NDUFA2 NDUFA6 NDUFA9 NDUFAF1 NDUFAF2 NDUFAF3 NDUFAF4 NDUFAF5 NDUFAF6 NDUFAF8 NDUFB11 NDUFB3 NDUFB8 NDUFS1 NDUFS2 NDUFS3 NDUFS4 NDUFS6 NDUFS7 NDUFS8 NDUFV1 NDUFV2 NEBL NEK8 NEUROD1 NEXN NF1 NF2 NFATC1 NFU1 NIPBL NKX2-5 NKX2-6 NME8 NODAL NONO NOS1AP NOTCH1 NOTCH2 NOTCH3 NPPA NR2F2 NRAP NRAS NSD1 NSUN2 NUBPL NUP155 NYNRIN ODAD1 ODAD2 ODAD3 PARS2 PAX6 PCCA PCCB PCSK9 PDLIM3 PDX1 PET100 PGM1 PHOX2B PIK3R2 PITRM1 PITX2 PKD1 PKD1L1 PKD2 PKP2 PLD1 PLEC PLEKHM2 PLIN1 PLN PLOD1 PLOD3 PLXND1 PNPLA2 POLD1 POLG POMT1 POU1F1 PPA2 PPARG PPCS PPP1CB PPP1R13L PRDM16 PRDM5 PRDM6 PRKACA PRKACB PRKAG2 PRKAR1A PRKD1 PRKG1 PSEN1 PSEN2 PTPN11 PUF60 PYCR1 QRSL1 RAB23 RAB3GAP2 RAF1 RANGRF RARB RASA1 RASA2 RBCK1 RBM10 RBM20 RECQL4 RERE RET RHBDF1 RIT1 RMND1 ROBO1 ROBO4 ROR2 RPL3L RPSA RRAS RRAS2 RREB1 RYR1 RYR2 SALL1 SALL4 SAR1B SARS2 SASH1 SCARB1 SCARB2 SCN10A SCN1A SCN1B SCN2B SCN3B SCN4B SCN5A SCNN1B SCNN1G SCO1 SCO2 SDHA SDHAF1 SDHD SELENON SEMA3A SEMA3D SGCA SGCB SGCD SGCG SGSH SH3PXD2B SHMT2 SHOC2 SHROOM3 SKI SLC12A3 SLC22A1 SLC22A5 SLC25A20 SLC25A3 SLC25A4 SLC2A10 SLC39A13 SLC40A1 SLC4A3 SLC6A4 SMAD1 SMAD2 SMAD3 SMAD4 SMAD6 SMAD9 SMARCB1 SMC1A SMC3 SMCHD1 SNTA1 SOS1 SOS2 SOX17 SOX2 SPAG1 SPEG SPEN SPRED1 SPRED2 SREBF2 ST3GAL4 STAG2 STAMBP STAP1 STRA6 SURF1 SYNE1 SYNE2 SYNGAP1 TAB2 TACO1 TAFAZZIN TANGO2 TBX1 TBX20 TBX3 TBX4 TBX5 TCAP TECRL TERT TFAP2B TFR2 TGDS TGFB2 TGFB3 TGFBR1 TGFBR2 THSD4 TLL1 TMEM126B TMEM43 TMEM70 TMEM94 TMPO TNNC1 TNNI3 TNNI3K TNNT2 TNXB TOR1AIP1 TPM1 TRAF7 TRDN TREX1 TRIM32 TRIM63 TRPM4 TRPM6 TSFM TSPYL1 TTC12 TTC19 TTN TTR TWIST1 TXNRD2 UBR1 UPF3B UQCC2 UQCRB VARS2 VCAN VCL VCP VPS13A WBP11 WDPCP XK XPNPEP3 ZBTB17 ZDHHC9 ZEB2 ZFPM2 ZHX3 ZIC3 ZMYM2 ZMYND10 ZNF469 ZNF699
Column: Table1.XLSX-Supplemental_Table_S9-Unnamed_2

Genes (643): A1CF AARS2 ABCA1 ABCC6 ABCC8 ABCC9 ABCG5 ABCG8 ABL1 ACAD8 ACAD9 ACE ACTA1 ACTA2 ACTB ACTC1 ACTG1 ACTN2 ACVR1 ACVR2B ACVRL1 ADAMTS10 ADAMTS17 ADAMTS19 ADAMTS2 ADAMTSL2 ADAMTSL4 ADCY5 ADNP AEBP1 AFF4 AGK AGL AGPAT2 AKAP9 ALDH18A1 ALDH1A2 ALG10 ALG6 ALMS1 ALPK3 AMMECR1 ANK2 ANKS6 ANO5 APOA1 APOA4 APOB APOC2 APOC3 APOE APP AQP1 ARHGAP31 ARID1A ARID1B ARSB ASCL1 ATAD3A ATM ATP13A3 ATP1A2 ATP6V0A2 ATP6V1A ATP6V1E1 ATP7A B3GAT3 B4GALT7 BAG3 BCOR BDNF BGN BMP2 BMPR1B BMPR2 BOLA3 BRAF BTK C12orf57 C1R C1S C2CD3 CACNA1A CACNA1C CACNA1D CACNA2D1 CACNB2 CALM2 CALM3 CALR3 CAPN15 CAPN3 CASQ2 CASZ1 CAV1 CAV3 CAVIN4 CBL CBLN2 CBS CCDC39 CCDC40 CDC42 CDH2 CDK13 CDK9 CDKN1C CEL CELSR2 CETP CFC1 CHD4 CHD7 CHRM2 CHST14 CHST3 CISD2 CITED2 CLCA2 CLDN16 CLDN19 CNNM2 COA5 COA6 COA7 COL11A1 COL11A2 COL12A1 COL1A1 COL1A2 COL2A1 COL3A1 COL4A1 COL4A2 COL4A5 COL5A1 COL5A2 COL9A1 COL9A2 COL9A3 COLGALT1 COX10 COX14 COX15 COX6A1 COX6B1 CPS1 CPT2 CREB3L3 CREBBP CRYAB CSRP3 CTF1 DES DMD DMPK DNAAF3 DNAJC19 DPP6 DRC4 DSC2 DSG2 DSP DTNA DYSF EFEMP2 EGF EHMT1 EIF2AK4 ELAC2 ELN EMD EMILIN1 ENG ENPP1 EOGT EP300 EPG5 EPHB4 EPHX2 ERBB3 ESR1 ETFA ETFB ETFDH EVC EVC2 EYA4 F13A1 F7 FAH FASTKD2 FBLN5 FBN1 FBN2 FBXL4 FBXO32 FGD1 FHL1 FHL2 FHOD3 FKBP14 FKRP FKTN FLCN FLII FLNA FLNC FLT4 FNIP1 FOXC1 FOXE3 FOXF1 FOXF2 FOXL1 FOXP1 FOXRED1 FXN FXYD2 GAA GALNS GATA4 GATA5 GATA6 GATAD1 GATC GBE1 GCK GCKR GCLC GCLM GDF1 GDF2 GDNF GFM1 GHR GJA1 GLA GLB1 GLRA1 GMPPB GNB5 GNPTAB GNS GORAB GPC3 GPD1 GPD1L GPIHBP1 GPR146 GSK3B GTPBP3 GUSB HADHA HADHB HAMP HAND1 HAND2 HCCS HCN4 HDAC8 HFE HGSNAT HJV HNF1A HNF1B HNF4A HNRNPK HRAS HSPB8 HTRA1 HYAL2 IDH2 IDUA ILK INS INSR INVS IPO8 IRX4 ISL1 ITGB1BP2 ITGB3 ITM2B JAG1 JPH2 JUP KAT6B KCNA1 KCNA5 KCND2 KCND3 KCNE1 KCNE2 KCNE3 KCNH2 KCNJ11 KCNJ2 KCNJ5 KCNJ8 KCNK17 KCNK3 KCNN1 KCNQ1 KDM6A KLF10 KLF2 KLHL24 KMT2D KRAS KYNU LAMA2 LAMA4 LAMP2 LCAT LDB3 LDLR LDLRAP1 LEFTY2 LEMD2 LIPA LIPC LMF1 LMNA LMOD2 LOX LPL LRP5 LRPPRC LRRC10 LRRC56 LTBP1 LTBP2 LTBP4 LYRM7 LZTR1 MAOA MAP2K1 MAP2K2 MAP3K8 MAPK1 MCM10 MED12 MED13L MEGF8 MEIS2 MFAP5 MGME1 MGP MID1 MIPEP MLYCD MMACHC MMP21 MMP3 MPO MRAS MRPL3 MRPL44 MRPS22 MTCP1 MTO1 MTTP MYBPC3 MYBPHL MYCN MYH11 MYH6 MYH7 MYL2 MYL3 MYL4 MYLIP MYLK MYLK2 MYLK3 MYO18B MYO6 MYOM1 MYOM2 MYOT MYOZ2 MYPN MYRF NAA15 NADSYN1 NAGLU NDUFA1 NDUFA10 NDUFA9 NDUFAF1 NDUFAF2 NDUFAF4 NDUFAF5 NDUFAF6 NDUFB11 NDUFB8 NDUFS1 NDUFS2 NDUFS3 NDUFS4 NDUFS7 NDUFV1 NDUFV2 NEBL NEK8 NEUROD1 NEXN NF1 NF2 NFATC1 NFU1 NIPBL NKX2-5 NKX2-6 NME8 NODAL NONO NOS1AP NOTCH1 NOTCH2 NOTCH3 NR2F2 NRAP NSD1 NSUN2 NUBPL NUP155 NYNRIN PARS2 PAX6 PCCA PCCB PCSK9 PDLIM3 PDX1 PGM1 PHOX2B PIK3R2 PITRM1 PITX2 PKD1 PKD1L1 PKD2 PKP2 PLD1 PLEC PLEKHM2 PLIN1 PLN PLOD1 PLOD3 PLXND1 PNPLA2 POLD1 POLG POMT1 POU1F1 PPA2 PPARG PPCS PPP1CB PPP1R13L PRDM16 PRDM5 PRDM6 PRKACA PRKACB PRKAG2 PRKAR1A PRKD1 PRKG1 PSEN1 PSEN2 PTPN11 PUF60 PYCR1 QRSL1 RAB23 RAB3GAP2 RAF1 RANGRF RARB RASA1 RASA2 RBCK1 RBM10 RBM20 RECQL4 RERE RET RHBDF1 RIT1 RMND1 ROBO1 ROBO4 ROR2 RPL3L RPSA RRAS RRAS2 RREB1 RYR1 RYR2 SALL1 SALL4 SAR1B SARS2 SASH1 SCARB1 SCARB2 SCN10A SCN1A SCN1B SCN2B SCN3B SCN4B SCN5A SCNN1B SCNN1G SCO1 SDHA SDHAF1 SDHD SELENON SEMA3A SEMA3D SGCA SGCB SGCD SGCG SGSH SH3PXD2B SHMT2 SHOC2 SHROOM3 SKI SLC12A3 SLC22A1 SLC22A5 SLC25A20 SLC25A3 SLC25A4 SLC2A10 SLC39A13 SLC40A1 SLC4A3 SLC6A4 SMAD1 SMAD2 SMAD3 SMAD4 SMAD6 SMAD9 SMARCB1 SMC1A SMC3 SMCHD1 SNTA1 SOS1 SOS2 SOX17 SOX2 SPAG1 SPEG SPEN SPRED1 SPRED2 SREBF2 ST3GAL4 STAG2 STAMBP STAP1 STRA6 SYNE1 SYNE2 SYNGAP1 TAB2 TACO1 TANGO2 TBX1 TBX20 TBX3 TBX4 TBX5 TECRL TERT TFAP2B TFR2 TGDS TGFB2 TGFB3 TGFBR1 TGFBR2 THSD4 TLL1 TMEM126B TMEM43 TMEM70 TMPO TNNC1 TNNI3 TNNI3K TNNT2 TNXB TOR1AIP1 TPM1 TRAF7 TRDN TREX1 TRIM63 TRPM4 TRPM6 TSPYL1 TTC12 TTC19 TTN TTR TWIST1 TXNRD2 UBR1 UPF3B UQCC2 UQCRB VARS2 VCAN VCL VCP VPS13A WBP11 WDPCP XK XPNPEP3 ZBTB17 ZDHHC9 ZEB2 ZFPM2 ZHX3 ZIC3 ZMYM2 ZMYND10 ZNF469 ZNF699
Column: Table1.XLSX-Supplemental_Table_S10-Supplemental_Table_S10_Genes_Associated_with_inherited_cardiovascular_disease_in_the_Mendelian_Cohort

Genes (659): A1CF AARS2 ABCA1 ABCC6 ABCC8 ABCC9 ABCG5 ABCG8 ABL1 ACAD8 ACAD9 ACE ACTA1 ACTA2 ACTB ACTC1 ACTG1 ACTN2 ACVR1 ACVR2B ACVRL1 ADAMTS10 ADAMTS17 ADAMTS19 ADAMTS2 ADAMTSL2 ADAMTSL4 ADCY5 ADNP AEBP1 AFF4 AGK AGL AGPAT2 AKAP9 ALDH18A1 ALDH1A2 ALG10 ALG6 ALMS1 ALPK3 AMMECR1 ANK2 ANKRD1 ANKS6 ANO5 APOA1 APOA4 APOB APOC2 APOC3 APOE APP AQP1 ARHGAP31 ARID1A ARID1B ARSB ASCL1 ATAD3A ATM ATP13A3 ATP1A2 ATP6V0A2 ATP6V1A ATP6V1E1 ATP7A ATPAF2 B3GAT3 B4GALT7 BAG3 BCOR BDNF BGN BMP2 BMPR1B BMPR2 BOLA3 BRAF BRCC3 BTK C12orf57 C1R C1S C2CD3 CACNA1A CACNA1C CACNA1D CACNA2D1 CACNB2 CALM1 CALM2 CALM3 CALR3 CAPN15 CAPN3 CASQ2 CASZ1 CAV1 CAV3 CAVIN4 CBL CBLN2 CBS CCDC39 CCDC40 CCNK CDC42 CDH2 CDK13 CDK9 CDKN1C CEL CELSR2 CETP CFC1 CHD4 CHD7 CHRM2 CHST14 CHST3 CISD2 CITED2 CLCA2 CLDN16 CLDN19 CNNM2 COA5 COA6 COA7 COL11A1 COL11A2 COL12A1 COL1A1 COL1A2 COL2A1 COL3A1 COL4A1 COL4A2 COL4A5 COL5A1 COL5A2 COL9A1 COL9A2 COL9A3 COLGALT1 COX10 COX14 COX15 COX6A1 COX6B1 COX7B COXFA4 CPS1 CPT2 CREB3L3 CREBBP CRYAB CSRP3 CTF1 DES DMD DMPK DNAAF3 DNAJC19 DPP6 DRC4 DSC2 DSE DSG2 DSP DTNA DYSF EFEMP2 EGF EHMT1 EIF2AK4 ELAC2 ELN EMD EMILIN1 ENG ENPP1 EOGT EP300 EPG5 EPHB4 EPHX2 ERBB3 ESR1 ETFA ETFB ETFDH EVC EVC2 EYA4 F13A1 F7 FAH FASTKD2 FBLN5 FBN1 FBN2 FBXL4 FBXO32 FGD1 FHL1 FHL2 FHOD3 FKBP14 FKRP FKTN FLCN FLII FLNA FLNC FLT4 FNIP1 FOXC1 FOXE3 FOXF1 FOXF2 FOXL1 FOXP1 FOXRED1 FXN FXYD2 G6PC3 GAA GALNS GATA4 GATA5 GATA6 GATAD1 GATC GBE1 GCK GCKR GCLC GCLM GDF1 GDF2 GDNF GFM1 GHR GJA1 GLA GLB1 GLRA1 GMPPB GNB5 GNPTAB GNS GORAB GPC3 GPD1 GPD1L GPIHBP1 GPR146 GSK3B GTPBP3 GUSB HADHA HADHB HAMP HAND1 HAND2 HCCS HCN4 HDAC8 HFE HGSNAT HJV HNF1A HNF1B HNF4A HNRNPK HOXA1 HRAS HSPB6 HSPB8 HTRA1 HYAL2 IDH2 IDUA ILK INS INSR INVS IPO8 IRX4 ISL1 ITGB1BP2 ITGB3 ITM2B JAG1 JPH2 JUP KAT6B KCNA1 KCNA5 KCND2 KCND3 KCNE1 KCNE2 KCNE3 KCNH2 KCNJ11 KCNJ2 KCNJ5 KCNJ8 KCNK17 KCNK3 KCNN1 KCNQ1 KDM6A KLF10 KLF2 KLHL24 KMT2D KRAS KYNU LAMA2 LAMA4 LAMP2 LCAT LDB3 LDLR LDLRAP1 LEFTY2 LEMD2 LIPA LIPC LMF1 LMNA LMOD2 LOX LPL LRP5 LRPPRC LRRC10 LRRC56 LTBP1 LTBP2 LTBP4 LYRM7 LZTR1 MAOA MAP2K1 MAP2K2 MAP3K8 MAPK1 MCM10 MED12 MED13L MEGF8 MEIS2 MFAP5 MGME1 MGP MIB1 MID1 MIPEP MLYCD MMACHC MMP21 MMP3 MPO MRAS MRPL3 MRPL44 MRPS22 MTCP1 MTO1 MTTP MYBPC3 MYBPHL MYCN MYH11 MYH6 MYH7 MYL2 MYL3 MYL4 MYLIP MYLK MYLK2 MYLK3 MYO18B MYO6 MYOM1 MYOM2 MYOT MYOZ2 MYPN MYRF NAA15 NADSYN1 NAGLU NDUFA1 NDUFA10 NDUFA9 NDUFAF1 NDUFAF2 NDUFAF4 NDUFAF5 NDUFAF6 NDUFB11 NDUFB3 NDUFB8 NDUFS1 NDUFS2 NDUFS3 NDUFS4 NDUFS6 NDUFS7 NDUFV1 NDUFV2 NEBL NEK8 NEUROD1 NEXN NF1 NF2 NFATC1 NFU1 NIPBL NKX2-5 NKX2-6 NME8 NODAL NONO NOS1AP NOTCH1 NOTCH2 NOTCH3 NR2F2 NRAP NRAS NSD1 NSUN2 NUBPL NUP155 NYNRIN PARS2 PAX6 PCCA PCCB PCSK9 PDLIM3 PDX1 PGM1 PHOX2B PIK3R2 PITRM1 PITX2 PKD1 PKD1L1 PKD2 PKP2 PLD1 PLEC PLEKHM2 PLIN1 PLN PLOD1 PLOD3 PLXND1 PNPLA2 POLD1 POLG POMT1 POU1F1 PPA2 PPARG PPCS PPP1CB PPP1R13L PRDM16 PRDM5 PRDM6 PRKACA PRKACB PRKAG2 PRKAR1A PRKD1 PRKG1 PSEN1 PSEN2 PTPN11 PUF60 PYCR1 QRSL1 RAB23 RAB3GAP2 RAF1 RANGRF RARB RASA1 RASA2 RBCK1 RBM10 RBM20 RECQL4 RERE RET RHBDF1 RIT1 RMND1 ROBO1 ROBO4 ROR2 RPL3L RPSA RRAS RRAS2 RREB1 RYR1 RYR2 SALL1 SALL4 SAR1B SARS2 SASH1 SCARB1 SCARB2 SCN10A SCN1A SCN1B SCN2B SCN3B SCN4B SCN5A SCNN1B SCNN1G SCO1 SDHA SDHAF1 SDHD SELENON SEMA3A SEMA3D SGCA SGCB SGCD SGCG SGSH SH3PXD2B SHMT2 SHOC2 SHROOM3 SKI SLC12A3 SLC22A1 SLC22A5 SLC25A20 SLC25A3 SLC25A4 SLC2A10 SLC39A13 SLC40A1 SLC4A3 SLC6A4 SMAD1 SMAD2 SMAD3 SMAD4 SMAD6 SMAD9 SMARCB1 SMC1A SMC3 SMCHD1 SNTA1 SOS1 SOS2 SOX17 SOX2 SPAG1 SPEG SPEN SPRED1 SPRED2 SREBF2 ST3GAL4 STAG2 STAMBP STAP1 STRA6 SYNE1 SYNE2 SYNGAP1 TAB2 TACO1 TAFAZZIN TANGO2 TBX1 TBX20 TBX3 TBX4 TBX5 TECRL TERT TFAP2B TFR2 TGDS TGFB2 TGFB3 TGFBR1 TGFBR2 THSD4 TLL1 TMEM126B TMEM43 TMEM70 TMPO TNNC1 TNNI3 TNNI3K TNNT2 TNXB TOR1AIP1 TPM1 TRAF7 TRDN TREX1 TRIM63 TRPM4 TRPM6 TSPYL1 TTC12 TTC19 TTN TTR TWIST1 TXNRD2 UBR1 UPF3B UQCC2 UQCRB VARS2 VCAN VCL VCP VPS13A WBP11 WDPCP XK XPNPEP3 ZBTB17 ZDHHC9 ZEB2 ZFPM2 ZHX3 ZIC3 ZMYM2 ZMYND10 ZNF469 ZNF699
Column: Table1.XLSX-Supplemental_Table_S11-Unnamed_2

Genes (268): A2ML1 AARS2 ABCA1 ABCC6 ABCC8 ABCG8 ACAD9 ACADVL ACTB ADAMTS17 ADAMTS2 ADAMTSL2 ADAMTSL4 ADCY5 ADNP AFF4 AGL AKAP9 ALDH18A1 ALG6 ALMS1 ANK2 ARID1B ARSB ATM ATP6V0A2 B3GAT3 B4GALT7 BCOR BCS1L BDNF BMPR1B BRAF CACNA1A CBL CBS CCDC39 CCDC40 CDKN1C CEL CHD4 CHD7 CHKB CLDN19 COL11A2 COL12A1 COL1A1 COL1A2 COL2A1 COL4A2 COL4A5 COL5A1 COL5A2 COL9A2 COL9A3 COX10 COX20 COX6A1 CPS1 CPT2 CREBBP CTC1 CYC1 DBH DES DHCR7 DISP1 DMD DNAAF1 DNAAF2 DNAAF3 DNAAF5 DNAH11 DNAH5 DNAH9 DNAI1 DNAI2 DOLK DPP6 DRC4 DYSF EGF EHMT1 ELN ENPP1 EP300 EPG5 ETFB ETFDH EVC EVC2 EYA4 F7 FAH FASTKD2 FBN1 FBN2 FBXL4 FGD1 FKTN FLCN FLNA FLNC FLT4 FOXP1 GAA GALNS GATA4 GBE1 GCK GCLC GDF1 GHR GLB1 GNB5 GNPTAB GNS GPD1L GUSB HGSNAT HNF1A HNF4A HOXA1 HRAS HYAL2 IDH2 IDUA INSR ITGB3 JPH2 KAT6B KCNA5 KCNJ5 KDM6A KMT2D LAMA2 LAMA4 LAMP2 LARGE1 LDB3 LIPA LMF1 LRP5 LRPPRC LTBP4 LYRM7 LZTR1 MAP2K2 MC2R MED12 MED13L MFAP5 MGME1 MID1 MLYCD MMACHC MMUT MRPL3 MTO1 MYBPC3 MYCN MYH11 MYH6 MYH7 MYLK MYO6 MYPN NAGLU NDUFA10 NDUFA9 NDUFAF3 NDUFAF4 NDUFAF6 NDUFS2 NDUFS3 NDUFS7 NDUFS8 NDUFV1 NEXN NF1 NF2 NIPBL NKX2-5 NOTCH1 NOTCH2 NOTCH3 NSD1 NSUN2 NUBPL PAX6 PCCA PCCB PDX1 PGM1 PIK3R2 PKD1 PKD2 PKHD1 PLEC PLOD1 PNPLA2 POLD1 POLG POMT1 PRDM16 PRKAG2 PRKAR1A PRKG1 PTPN11 RECQL4 RIT1 RMND1 ROR2 RRAS RYR1 SCARB2 SCN1A SCNN1B SCNN1G SCO1 SDHA SGCB SGCG SHOC2 SLC12A3 SLC22A5 SLC25A4 SLC2A10 SMAD6 SMARCB1 SMC1A SMC3 SOS1 SOX17 SPEG SPRED1 SURF1 SYNE1 SYNE2 SYNGAP1 TACO1 TBX4 TFAP2B TFR2 TGFB2 TGFB3 TLL1 TMEM70 TMPO TNNI3 TNNT2 TNXB TREX1 TRIM32 TSFM TTC19 TTN TTR UPF3B UQCC2 UQCRB VARS2 VCAN VPS13A WDPCP ZEB2 ZMYND10 ZNF469
Column: Table1.XLSX-Supplemental_Table_S12-Unnamed_9

Paper: PMC11473968
